Paper: PMC9643473 (part 1 of 4)
Source: Rummagene, which extracts columns of genes from supplementary tables. Genes are given as human symbols even where the study used another organism, and not in the table's order.

Column: Table1.xls-MAF_0_005-HGVS_gene
Caption: Click here for additional data file
Genes (1929): AAK1, AASS, ABCA1, ABCA10, ABCA13, ABCA2, ABCA3, ABCA4, ABCA7, ABCB11, ABCB4, ABCB6, ABCC10, ABCC5, ABCD3, ABHD16B, ABHD6, ABI3BP, ACAN, ACAP2, ACAT1, ACMSD, ACO2, ACOT4, ACOX1, ACOX3, ACR, ACSF3, ACSL1, ACTN1, ACTN2, ACTN3, ACVR1B, ACVRL1, ACYP1, ADA2, ADAM30, ADAMTS17, ADAMTS3, ADAP2, ADARB1, ADCY3, ADCY7, ADCY9, ADD3, ADGB, ADGRD1, ADGRF1, ADGRG6, ADGRV1, ADRB1, AEBP2, AFDN, AFG1L, AGAP3, AGGF1, AGK, AGL, AGRN, AHCTF1, AHDC1, AHI1, AHNAK, AHNAK2, AIFM3, AIM2, AIRE, AK9, AKAP12, AKAP13, AKR1D1, ALB, ALDH7A1, ALG3, ALKBH4, ALMS1, AMMECR1, AMN1, AMPD3, ANK1, ANKDD1A, ANKK1, ANKLE2, ANKRD11, ANKRD24, ANKRD36C, ANKRD42, ANKRD44, ANKS4B, ANKS6, ANO1, ANO10, ANO4, ANO7, ANPEP, ANXA11, AP1S1, AP1S2, AP1S3, AP4E1, AP5B1, AP5Z1, APBA1, APC, APC2, APH1B, APOA2, APOB, APOL2, APPL1, APTX, AQP9, AR, ARHGAP10, ARHGAP15, ARHGAP26, ARHGAP33, ARHGDIA, ARHGEF10, ARHGEF11, ARHGEF2, ARHGEF40, ARHGEF7, ARID1A, ARL11, ARL13B, ARL4C, ARL4D, ARMC12, ARMC2, ARNT2, ARRDC4, ARRDC5, ARSB, ARSD, ARSF, ART1, ARTN, ASAP1, ASB6, ASB7, ASCC2, ASGR1, ASH1L, ASIC4, ASL, ASPSCR1, ASS1, ASXL1, ATCAY, ATF7IP, ATG14, ATG9B, ATM, ATN1, ATP10A, ATP10D, ATP11B, ATP5F1A, ATP5PO, ATP6V0E2, ATP8A2, ATP8B3, ATP9A, ATPAF2, ATXN1, ATXN2, AUNIP, AURKAIP1, AUTS2, B3GALNT2, B4GALT4, B4GALT5, B4GALT6, BAHCC1, BAIAP2, BARD1, BBS12, BCAM, BCAR1, BCAS1, BCAS3, BCL11A, BCL11B, BCL6, BCR, BDH2, BDKRB1, BDP1, BEND4, BLTP1, BNC2, BOD1L1, BORA, BPIFA1, BRCA1, BRD8, BRINP1, BRWD1, C1QC, C5AR2, CABLES2, CABP1, CACNA1A, CACNA1B, CACNA1F, CACNA1G, CACNA1H, CACNA1I, CACNA1S, CACNA2D1, CACNB2, CAD, CADM1, CALCR, CALM2, CAMK2A, CAMKK1, CAMTA1, CANX, CAP1, CAPN5, CAPN9, CARD11, CARNS1, CARS2, CASKIN2, CASP7, CASP8AP2, CASP9, CASQ1, CASQ2, CBLN4, CBX5, CC2D2A, CCDC117, CCDC13, CCDC14, CCDC159, CCDC174, CCDC177, CCDC3, CCDC7, CCDC80, CCDC88A, CCDC88B, CCDC91, CCDC92, CCDC93, CCKAR, CCM2, CCND2, CCNI2, CCNO, CCT8, CD163, CD163L1, CD244, CD2AP, CD4, CD40, CD48, CD72, CD99L2, CDAN1, CDC14A, CDC20, CDC25B, CDCA7L, CDH17, CDH26, CDHR1, CDK10, CDK11B, CDK5RAP1, CDK6, CDKL2, CECR2, CEL, CELSR1, CEMIP2, CENPE, CENPF, CEP104, CEP120, CEP152, CEP164, CEP41, CEP44, CEP63, CEP68, CEP78, CEP89, CFAP221, CFAP36, CFAP46, CFAP53, CFAP92, CGREF1, CHD1, CHD2, CHD4, CHD7, CHI3L2, CHIT1, CHMP2B, CHMP5, CHMP7, CHRAC1, CHRM3, CHRNA1, CHRNG, CHST15, CHST8, CHSY3, CHTF18, CIB4, CIC, CIITA, CILP2, CIT, CKAP4, CLASP1, CLCN5, CLCN7, CLCNKB, CLDN11, CLEC2L, CLMN, CLN6, CLNK, CLSTN3, CMBL, CMTM8, CMYA5, CNGB3, CNTN2, CNTN4, CNTN6, CNTNAP2, COG6, COG7, COL12A1, COL17A1, COL1A1, COL1A2, COL22A1, COL24A1, COL3A1, COL4A1, COL4A4, COL4A6, COL5A1, COL5A2, COL6A1, COL6A2, COL6A3, COL7A1, COL8A1, COL9A1, COLQ, COPB1, COPB2, COPS9, COQ4, CORO1C, COX10, COX4I2, CPEB2, CPLANE1, CPN1, CPNE1, CPS1, CPT1A, CPT1C, CRACD, CRELD2, CRKL, CROCC, CRTAM, CRYAB, CRYBA1, CRYBA2, CRYBB1, CRYBG3, CRYM, CRYZ, CSE1L, CSF3R, CSNK1D, CSNK2A1, CSPG4, CSPP1, CTC1, CTNND2, CTPS1, CTSA, CTSC, CUBN, CUL3, CUL4B, CUX1, CXCR5, CYB5D2, CYBA, CYP26A1, CYP2B6, CYP2D6, CYP46A1, CYP4F22, CYTIP, DAB2, DACT1, DBH, DBNDD1, DCAF13, DCAF8L2, DCHS2, DCLK2, DCLRE1A, DCLRE1C, DCST2, DCUN1D3, DDHD1, DDR1, DDR2, DDX47, DDX60L, DENND2B, DENND6B, DENR, DEPDC5, DGAT1, DHCR7, DHRS12, DHX40, DHX8, DIAPH1, DIAPH2, DICER1, DIDO1, DKK3, DLAT, DLC1, DLG5, DLGAP2, DLX1, DMD, DMKN, DMXL2, DNAH10, DNAH11, DNAH12, DNAH17, DNAH3, DNAH5, DNAH7, DNAI2, DNAJC10, DNAJC16, DNAJC19, DNM2, DOCK11, DOCK6, DOCK7, DOCK8, DOK7, DOT1L, DPYD, DPYSL2, DRC2, DRICH1, DSPP, DST, DTNBP1, DTWD1, DUOX2, DUS2, DUSP26, DUSP8, DYNC1H1, DYNC2I1, DYNLT4, DYRK1A, DYRK1B, DYSF, EARS2, ECE1, EDC4, EEA1, EEF1AKMT2, EGFL7, EGFLAM, EGR1, EGR3, EIF1AD, EIF2AK1, EIF2B2, EIF2B3, EIF3A, EIF4G2, EIF4G3, EIF6, ELL, ELMO1, ELN, ELOVL5, ELP1, ELP6, EMILIN2, EMILIN3, EMP1, EMP2, ENDOD1, ENG, ENO3, ENO4, ENOSF1, ENOX1, ENPP1, ENSA, ENTPD4, ENTPD7, ENTR1, EPAS1, EPB41L1, EPB41L4B, EPG5, EPHA10, EPHA2, EPHA6, EPHB4, EPM2AIP1, EPPK1, EPS8, EPYC, ERCC4, ERI2, ERICH1, ESCO1, ESCO2, ESPN, ESR1, ESYT1, ETFRF1, ETNK1, ETV3L, EVC2, EXOC3L1, EXOG, EYA2, EYS, EZH2, F10, F13B, FAAH2, FABP7, FAM107B, FAM114A2, FAM117B, FAM131C, FAM135A, FAM149B1, FAM153A, FAM163B, FAM167B, FAM177B, FAM186A, FAM20B, FAM217A, FAM222B, FAM76A, FANCG, FASN, FAT3, FBN1, FBN2, FBXL20, FBXL3, FBXO38, FBXO7, FCER1A, FECH, FEM1B, FER1L5, FERD3L, FEZ1, FEZ2, FGF12, FGF21, FGFR1, FGL1, FHAD1, FHOD1, FIBCD1, FIGNL2, FLG, FLNA, FLNB, FLNC, FLT1, FLT3, FLT4, FLVCR2, FMNL1, FMR1NB, FN1, FNDC1, FNDC3A, FNDC3B, FOXC2, FOXF2, FOXL2, FOXP1, FOXP2, FOXRED1, FRAS1, FREM1, FRG1, FRMD4A, FRMPD4, FRRS1L, FRS3, FRYL, FRZB, FSIP2, FXYD3, FYCO1, FYRD1, GABBR2, GABRA4, GABRB2, GABRR2, GAGE12J, GAK, GALNT12, GALNT6, GALP, GARIN5B, GATAD2B, GATB, GBF1, GDAP2, GDF6, GEMIN5, GFOD1, GFPT2, GGA1, GGNBP2, GGT5, GGT7, GIGYF1, GIGYF2, GIMAP6, GIPC3, GIT1, GJA1, GKAP1, GLCCI1, GLCE, GLDC, GLE1, GLG1, GLI1, GLI2, GLI3, GLT8D2, GLUD1, GLUL, GNA15, GNAI3, GNAO1, GNG7, GNLY, GOLGA2, GOLGA3, GOLGA4, GOLGA8M, GOLIM4, GOSR1, GPATCH1, GPBAR1, GPC1, GPC3, GPCPD1, GPR135, GPR150, GPR179, GPR33, GPR37L1, GPR85, GPX1, GRAMD1C, GRAMD4, GRIA3, GRIA4, GRID2, GRID2IP, GRIK2, GRIN1, GRIN2A, GRIN2B, GRIN2D, GRIN3B, GRIP1, GRIP2, GRK4, GRM1, GRM4, GSE1, GSN, GTF2IRD1, GTPBP1, GTPBP10, GUCY1A1, GUSB, GXYLT2, GYG2, H3C2, HADHB, HAL, HAPLN2, HAS3, HCCS, HDAC4, HDC, HEATR9, HECTD4, HERC2, HES7, HEYL, HFE, HFM1, HIF3A, HIP1R, HIPK4, HK1, HLA-C, HLX, HM13, HMCN2, HMGB3, HMGCS2, HMGXB3, HNF4A, HNMT, HNRNPA1L2, HNRNPA2B1, HNRNPK, HOOK1, HOXD13, HOXD8, HPRT1, HPS4, HPS5, HPSE2, HR, HRC, HSPA9, HSPB7, HTT, HYAL1, HYDIN, HYLS1, IARS2, ID4, IDH3B, IDUA, IFI44, IFITM5, IFNA7, IFNG, IFT172, IFT20, IFT38, IFT46, IFT54, IGF1R, IGF2BP2, IGF2R, IGFALS, IGFLR1, IGSF9, IL12B, IL16, IL17RD, IL19, IL20RA, IL2RA, IL4I1, IMPDH1, IMPG1, IMPG2, INF2, INHBC, INPP5B, INPP5E, INPP5K, INSR, IPO5, IPO9, IQCB1, IQCH, IQGAP1, IRAK1, IRF6, IRS1, IRX2, ISL2, ISYNA1, ITCH, ITGA6, ITGA7, ITGB2, ITGB6, ITIH5, ITPK1, ITPKB, ITPR1, ITPRID2, ITSN2, JPH3, KANK1, KANK2, KARS1, KATNAL1, KATNAL2, KATNIP, KAZN, KBTBD11, KCNB1, KCNG1, KCNH1, KCNMA1, KCNN3, KCNQ3, KCNQ4, KCTD1, KCTD15, KDM1B, KDM5B, KDM6A, KDM6B, KDM8, KERA, KHDC3L, KHK, KIAA0319L, KIAA0586, KIAA1217, KIAA1549L, KIAA1755, KIAA2012, KIF11, KIF13A, KIF14, KIF20A, KIF20B, KIF3C, KIF6, KIR3DL1, KLF12, KLF8, KLHL14, KLHL25, KLHL29, KLHL3, KMT2D, KMT5B, KRT19, KRT2, KRT31, KRT35, KRT6A, KRT71, KRT83, KRT9, KRTAP11-1, KRTAP5-4, KRTAP9-2, KRTAP9-8, LACTB, LAMA1, LAMA2, LAMB1, LAMP2, LBR, LCE1B, LCLAT1, LCN2, LCT, LDB3, LDHB, LDLRAP1, LEFTY2, LEKR1, LENG8, LFNG, LGI3, LHFPL4, LHPP, LHX3, LHX9, LIAS, LIFR, LIG3, LILRB3, LIMCH1, LIMK1, LIMK2, LIMS1, LIPA, LIPG, LIPH, LMAN1L, LMBRD2, LMF1, LMO2, LMO4, LONP1, LPIN3, LRCH1, LRIG1, LRIT1, LRP1, LRP2, LRP3, LRRC23, LRRC42, LRRC45, LRRC8A, LRRC8E, LRRK2, LRRTM4, LRTM3, LSP1, LSS, LST1, LTA, LTBP4, LTK, LUC7L3, LYG2, LYPLA1, LYST, LZTR1, MAB21L3, MACF1, MACROD1, MAF, MAF1, MAFA, MAFB, MAGEC1, MAGI2, MALRD1, MAML2, MAN1A1, MAN1B1, MANBA, MAP10, MAP1B, MAP2, MAP3K19, MAP3K4, MAP3K6, MAP3K7, MAP4K5, MAP7, MAPK12, MAPK8IP3, MAPKAPK3, MAPKBP1, MAPRE2, MASP1, MATK, MATN4, MBD3, MCC, MCM9, MDN1, MECP2, MED1, MED13, MED13L, MED18, MED25, MED29, MEIS3, MEP1B, MESD, MFAP4, MGAM, MGAT1, MIA3, MICAL1, MICAL2, MIEF2, MIER1, MKRN1, MKRN2, MLLT6, MLYCD, MMP13, MMP20, MMP21, MMP28, MNAT1, MNX1, MORN1, MPHOSPH8, MPST, MRGPRX3, MROH5, MROH8, MRPL36, MRPL38, MRPL47, MRPS21, MSH6, MSRA, MST1R, MTARC1, MTBP, MTCL1, MTCL2, MTHFSD, MTMR10, MTOR, MTR, MTUS1, MTUS2, MUC16, MUC19, MUC2, MUC21, MUC22, MUC4, MUC8, MVB12B, MVK, MX2, MYB, MYBBP1A, MYBPC3, MYCBP2, MYH11, MYH14, MYH7B, MYH9, MYL12B, MYO10, MYO15A, MYO18A, MYO18B, MYO3A, MYO5B, MYO7B, MYOG, MYPN, MYRF, MYT1, NACA, NALCN, NARF, NAV2, NBAS, NBPF1, NBPF10, NBPF9, NCAN, NCAPD3, NCAPG, NCKAP1L, NCKAP5, NCKAP5L, NCOA6, NCR2, NDOR1, NDRG1, NDST2, NDUFB10, NDUFS1, NEB, NECTIN3, NEDD4L, NEFH, NEK9, NET1, NETO1, NF1, NF2, NFIC, NFKBIB, NGDN, NID2, NIN, NIPAL3, NKX2-5, NMD3, NMUR1, NOC4L, NOG, NOL4, NOS1, NOS1AP, NOTCH1, NOTCH4, NOXA1, NPC1, NPC1L1, NPHP4, NPM1, NPR2, NPR3, NPTN, NR1H4, NR2F2, NRP2, NRSN1, NRXN1, NSD1, NSD2, NSMCE2, NSUN2, NSUN6, NSUN7, NT5C2, NT5DC3, NT5DC4, NTRK1, NUB1, NUP155, NUP188, NUP43, NUP93, NUP98, NYAP2, NYX, OBSCN, ODAPH, OGT, OPA1, OPA3, OPHN1, OPN1LW, OPRM1, OR10A7, OR10J5, OR13J1, OR1E1, OR2AT4, OR4B1, OR4X2, OR52E6, OR5C1, OR5T2, OR6P1, OR8K5, OSBPL2, OSBPL5, OSBPL9, OTOF, OTOGL, OTUD1, OTX2, PABIR2, PACSIN1, PADI4, PAG1, PAK3, PALD1, PAPLN, PAPPA2, PARP10, PARP3, PARVA, PAX1, PAX3, PAX4, PBX4, PC, PCARE, PCCA, PCDH11X, PCDH15, PCDH19, PCDHA1, PCK1, PCLO, PCNT, PCNX2, PDCD10, PDCD11, PDE10A, PDE11A, PDE1A, PDE4D, PDE5A, PDE6A, PDGFRB, PDLIM3, PDLIM5, PDP1, PDS5A, PDSS1, PDSS2, PDXDC1, PEAR1, PEBP1, PEBP4, PER3, PEX1, PEX26, PEX6, PFKFB2, PFKM, PHACTR4, PHETA1, PHF21A, PHF3, PHKG1, PHLDB1, PHRF1, PHTF1, PHTF2, PI16, PI4KB, PIEZO2, PIGG, PIGR, PIGS, PIGW, PIK3CA, PIK3CD, PIK3IP1, PIK3R5, PIP5K1C, PITX2, PIWIL3, PJA2, PJVK, PKD1, PKD1L1, PKD1L2, PKD1L3, PKLR, PLA2G7, PLB1, PLCB1, PLCB4, PLCL2, PLCXD2, PLEC, PLEKHB1, PLEKHD1, PLEKHG5, PLK3, PLK4, PLS1, PLXNA1, PLXNA2, PLXNA4, PLXNB3, PM20D1, PMEPA1, PNKP, PNLIP, PNPLA7, POC1B, PODXL, POFUT2, POGLUT3, POLA1, POLB, POLE, POLG, POLL, POLR1B, POLR2A, POLR3B, POLR3H, POM121, POMT1, POPDC1, POTEC, POTED, POTEF, POTEH, PPARG, PPID, PPM1F, PPM1L, PPP1R12A, PPP1R12B, PPP2R3A, PPP4R3A, PPP6R1, PPP6R2, PPT1, PRB3, PRB4, PRDM13, PRDM16, PREPL, PREX1, PRIMPOL, PRKCH, PRKCI, PRKN, PRLR, PRMT1, PROB1, PROM1, PROX1, PRPF3, PRPF39, PRR14L, PRR36, PRRC2A, PRRG3, PRRX1, PRSS37, PRSS38, PSD3, PSG11, PSMD7, PSME4, PTCH1, PTCH2, PTEN, PTGES3, PTGIR, PTPN14, PTPN2, PTPN3, PTPRD, PTPRG, PTPRJ, PTPRN2, PTPRQ, PTPRS, PTPRT, PTPRU, PTS, PURA, PXDN, PXDNL, PXMP4, QPCTL, R3HDM4, RAB11FIP5, RAB27B, RAB30, RAB3GAP2, RAB40C, RABGAP1L, RABL6, RAD21, RAD21L1, RAD51C, RAE1, RAI1, RANBP3L, RAP1GAP2, RAPGEF4, RAPGEF6, RAPH1, RASAL2, RASAL3, RASGEF1C, RASGRF2, RASL12, RB1, RB1CC1, RBBP8, RBFOX1, RBFOX3, RBKS, RBM28, RBM48, RCN2, RDH13, RDH16, RDX, RECQL, RECQL4, RELB, RELN, RERE, RETREG1, REV1, RFXANK, RGPD3, RGS6, RGS9, RHO, RHOJ, RIGI, RIMBP2, RIMS1, RIMS2, RIN2, RIOX2, RIPOR2, RIPOR3, RMDN1, RMI1, RNASEL, RNF114, RNF149, RNF212B, RNF213, RNF216, RNF31, RO60, ROBO2, ROCK2, ROS1, RP1, RPGRIP1, RPL10, RPS12, RPS13, RPS21, RPS23, RRAGB, RRBP1, RREB1, RRP15, RRP8, RSBN1, RSPH4A, RSU1, RTKN2, RTL1, RTN4R, RTTN, RUFY3, RUNX1, RUSC2, RWDD1, RXFP2, RXFP3, RYR1, S100B, SAC3D1, SACS, SAMD3, SASS6, SAXO6, SBF1, SCAF4, SCARA5, SCML2, SCN1A, SCN1B, SDF4, SDK1, SDK2, SEC14L1, SEC14L3, SEC14L4, SEC22C, SEC31A, SEC63, SEMA3E, SEMA6A, SEMA6B, SEMA7A, SEPHS2, SEPTIN6, SERINC2, SERPINA1, SERPINA12, SERPINE1, SERTAD4, SETBP1, SETD1A, SETD5, SETX, SF1, SFI1, SGCD, SGK1, SGK2, SGO1, SGSH, SH3BP4, SH3BP5L, SH3PXD2A, SH3PXD2B, SH3RF1, SH3RF3, SH3TC1, SH3TC2, SHCBP1, SHOC2, SHPK, SHROOM2, SHROOM4, SIAE, SIMC1, SIRAL2, SKA3, SKP1, SLC10A7, SLC12A3, SLC13A3, SLC15A2, SLC16A2, SLC19A1, SLC1A5, SLC20A2, SLC22A17, SLC22A5, SLC25A1, SLC25A21, SLC25A29, SLC25A4, SLC25A45, SLC25A5, SLC2A7, SLC2A9, SLC30A9, SLC35C1, SLC36A2, SLC38A12, SLC39A10, SLC39A14, SLC44A1, SLC45A3, SLC4A1, SLC52A3, SLC5A8, SLC60A1, SLC6A1, SLC6A13, SLC6A15, SLC6A19, SLC6A4, SLC6A9, SLC7A9, SLC8A3, SLC9A2, SLC9A6, SLC9C1, SLCO2A1, SLCO5A1, SLIT1, SLIT2, SLITRK3, SLITRK5, SLU7, SLX9, SMAD3, SMAD6, SMARCA4, SMARCAL1, SMARCE1, SMC3, SMIM1, SMPD1, SMTN, SNAI2, SNCB, SNTG2, SNX10, SNX18, SOBP, SON, SORBS1, SORT1, SOS1, SOWAHA, SOWAHC, SOX11, SOX5, SOX9, SP110, SP140, SPAG17, SPATA13, SPATA3, SPEN, SPG11, SPHK2, SPMIP7, SPOCK2, SPOPL, SPPL2B, SPRY1, SPTA1, SPTAN1, SPTB, SPTBN2, SQLE, SQSTM1, SRCAP, SRGAP1, SRP14, SRP54, SRSF10, SSC5D, SSR4, SSRP1, ST14, ST6GALNAC5, STAB1, STAB2, STAR, STARD9, STAT3, STAU1, STEAP2, STIM1, STPG1, STRBP, STX2, STXBP2, SUCLA2, SUCLG1, SUGP2, SUMO1, SUN1, SUN2, SUPT6H, SURF2, SUSD4, SVIL, SYCP1, SYNE1, SYNE2, SYNGAP1, SYNPO2L, SYNRG, SYT7, SYTL1, SZT2, TAF3, TAF4, TAF4B, TAF8, TAL2, TAOK3, TAP1, TARBP1, TAS1R3, TAS2R4, TAS2R40, TBC1D1, TBC1D14, TBC1D16, TBC1D2B, TBC1D8, TBC1D9, TBCE, TBP, TBX19, TBX21, TBX3, TCEANC, TCERG1, TCERG1L, TCF4, TCHH, TCP1, TCTN1, TDP2, TDRD7, TECTA, TEK, TEKT5, TENM1, TENM3, TENM4, TENT4B, TENT5A, TEX10, TEX15, TFAP4, TFDP1, TFEB, TFG, TFIP11, TG, TGFB2, TGFB3, TGFBI, TGFBR1, TGM2, TGM4, THAP7, THOP1, TICAM1, TIMM17A, TIMM22, TIMM50, TINF2, TJP2, TLE6, TLL2, TLX3, TM6SF2, TMC1, TMCC2, TMED9, TMEM119, TMEM132C, TMEM143, TMEM174, TMEM190, TMEM209, TMEM243, TMEM260, TMEM268, TMEM42, TMEM62, TMEM88, TMPRSS12, TMPRSS6, TMPRSS9, TMTC2, TMX4, TNFRSF10A, TNFRSF18, TNFRSF9, TNFSF10, TNIK, TNK2, TNNI3, TNNT1, TNNT3, TNRC6B, TOR1AIP2, TP53BP2, TP53TG3D, TP73, TPBG, TPCN1, TPGS2, TPM4, TPO, TPP1, TPP2, TRAK1, TRAM2, TRAPPC12, TRAPPC6A, TRAPPC9, TRHDE, TRIM37, TRIM47, TRIM62, TRIM66, TRIM8, TRIM9, TRIML1, TRIOBP, TRMT5, TRPC4, TRPM6, TRPM7, TRPV4, TRPV5, TSC1, TSC2, TSC22D2, TSEN34, TSEN54, TSHZ2, TSKU, TSNARE1, TSPAN10, TTBK2, TTC16, TTC7A, TTC9C, TTF2, TTLL12, TTLL7, TTLL8, TTLL9, TTN, TUBGCP2, TUBGCP4, TULP3, TULP4, TWIST1, TXNL4A, TYMP, TYW1, UBA7, UBE2E2, UBFD1, UBR2, UBTD2, UCKL1, UFL1, ULBP2, UMODL1, UNC119, UNC13D, UNC5A, UNC79, UPB1, UQCC1, URB2, URI1, USF3, USH1C, USH1G, USH2A, USP18, USP32, USP37, USP49, USP9Y, UTP6, UTRN, UVSSA, VAC14, VANGL2, VCAN, VCF2, VDR, VEGFA, VEPH1, VGLL1, VIL1, VPS13B, VPS13C, VPS26B, VPS37D, VSIG10L2, VWA3A, VWA5B2, VWA8, WAPL, WARS1, WASHC2A, WBP1L, WDFY1, WDR33, WDR35, WDR64, WDR73, WDR97, WFDC5, WNK1, WNT5A, WRN, WSB1, WWC1, WWC2, XAF1, YIPF3, YLPM1, ZAN, ZBED3, ZBED8, ZBP1, ZBTB11, ZBTB2, ZBTB20, ZBTB35, ZBTB45, ZBTB7A, ZBTB7C, ZBTB8B, ZC3H11A, ZC3H14, ZC3H4, ZDHHC11, ZDHHC13, ZDHHC19, ZFAT, ZFP36L1, ZFP64, ZFYVE26, ZGPAT, ZIC1, ZIC2, ZKSCAN5, ZNF132, ZNF142, ZNF236, ZNF248, ZNF266, ZNF275, ZNF284, ZNF33A, ZNF354A, ZNF384, ZNF395, ZNF397, ZNF430, ZNF431, ZNF443, ZNF468, ZNF470, ZNF483, ZNF484, ZNF500, ZNF507, ZNF512B, ZNF514, ZNF518A, ZNF528, ZNF530, ZNF585A, ZNF585B, ZNF592, ZNF662, ZNF679, ZNF710, ZNF717, ZNF778, ZNF787, ZNF852, ZNF860, ZNF99, ZNFX1, ZNRF3, ZP3, ZSWIM2, ZSWIM5, ZWILCH, ZZZ3
